Paper: PMC12848908
Gene lists read by software from the paper's tables and supplementary files (Rummagene). Names were converted to human gene symbols, whatever the organism studied; row order is not kept.

Column: ALZ-22-e71100-s002.xlsx-Sheet1-Supplemental_Table_1_-_Full_statistical_analyses_results
Genes (9): FLT1 FLT4 KDR NRP1 NRP2 PGF VEGFA VEGFB VEGFC
